Source: Rummagene, which extracts columns of genes from supplementary tables. Genes are given as human symbols even where the study used another organism, and not in the table's order.

Genes (386): STX6, HIGD2A, PSME2, ORM1, FAM174B, IFNB1, PACS2, UPK1B, ZNF576, KMT5B, NAB1, MED25, EIF3CL, NAMPT, CNPY3, PAIP2, SLC11A1, HMGA2, CAND1, CDK2AP1, SPATA31F3, NKAP, FAM227B, SHISAL2B, LEFTY2, RPA2, CHCHD3, TTC21B, OLIG2, GGT1, ISOC1, LSM6, FAHD2A, PPP1R9A, TXNL4A, GBGT1, PABIR3, SCO1, SCGB3A2, SPNS2, BHLHE40, SYCE1L, GPNMB, AGFG1, DMRTC1B, CIBAR1, CXCL9, SLC3A1, PSMB6, ZDHHC11, PRR14L, CDC42SE2, SAMD13, MFN1, DDAH1, RPL22, TMEM14C, FAM220A, NWD2, SHMT1, ATXN2, WBP1L, NEMP1, RSPH4A, CHMP2B, HPSE2, RAB11FIP3, RPL10, GAPDH, MOSPD1, SLC22A23, NAA10, FBXO30, UBL4A, RNF122, IPO5, H3-3A, MAGOH, PHYHIPL, CXCL10, SCGB2A1, COPG2, RLN2, IWS1, ERICH6B, FITM2, WSCD2, TSPAN13, GJD4, HMOX1, CLEC1B, IRS1, SEPHS1, ATXN3, TOR1AIP2, ADGRF4, BCAP29, WBP2, ENTPD5, OR13J1, PSMA7, ZNF644, FAM50A, GATAD2A, CKMT1A, GLUD1, DEFB106B, COX6B1, EIF1AX, SPACA5, BBX, CLTB, AGR3, ENTPD2, GARIN1B, CCDC63, STAMBPL1, PGM1, DDI2, ALPK2, ZCWPW2, MICB, NKD1, ANKRD16, RNGTT, COL5A2, BIRC2, CSTF1, PLA2G3, OR1F1, CBLL1, WASHC2C, UBXN4, PPM1L, GTF2IRD2B, ACTR3B, COX7B, RHOXF2, NLN, PRPH2, NCR2, DDX60, OCIAD1, NCKAP5, LIX1, MCM3AP, BOLA2B, CAB39L, GABPB1, AIF1L, PLPP7, SPATA6, KRIT1, ACTR2, KANSL1L, LGALS2, ASF1A, FAM89A, TNFRSF1A, ZP3, TXN, ADCK1, SF3A2, TAF1, GCNT2, RETN, SSB, NXT2, ELSPBP1, SPARC, S100A13, APH1A, CLEC2A, CATSPERE, ASAH1, REV3L, XIRP2, FCN1, PPIH, OTOA, BMP8A, CALML3, POTEB2, CLPTM1L, CDC40, PNPLA5, ACCS, RPSA, PENK, METRN, CABP5, HUS1, CCDC186, ENPP4, NMUR2, CDKAL1, RNF212, HSD3B2, HACL1, KBTBD7, TRMT2A, PYGO1, LIN28B, FAM90A1, PHKG1, MAT1A, CFAP144, NUCB2, PRRT3, C1QTNF12, MFAP2, MCC, CACNG1, HOXC4, MYH7, AADAC, POMGNT1, EFHD1, IFI44, FREM2, VCF1, TMEM87A, NYAP2, SMARCA2, TSPO, CDK6, PIP4P2, FAM24B, PKM, FYCO1, DYNC2LI1, ANKRD54, DDIT4, KIAA1217, NABP1, SCN3B, COX4I1, PSMB7, POLR2J, RBIS, GTF2H2C, OR52I2, SFTPA2, DEDD, LSM1, GFOD2, CKAP2, NALF1, CD3G, CDC42SE1, RNPC3, HEBP1, ALG1, NEMP2, DEFB118, CIAO2B, SDCBP, PRXL2A, IDI1, RNF121, FRAT2, FAM209A, PDP1, CDC37L1, QTRT2, CD164, HSD17B1, RAB8A, MVB12B, GMFB, CAMTA1, TECRL, GPR107, C10orf90, LYPD3, AFG2A, MID1IP1, OTUD6B, FAM229B, UNK, PAFAH1B2, CDK5RAP2, ZNF124, PLPP5, NUTM2D, RFPL3, EMC8, ADPRHL1, TRAPPC6B, RPS17, RNF2, B9D1, RNF113A, LRRC75B, S1PR5, N4BP2L2, MANF, TRNAU1AP, SLC25A34, CD84, OTUB2, ANKRD36C, FLOT2, CLUL1, DHRS4, SLC2A3, QPCT, PMPCA, ATP5F1E, HSPA12A, RHD, NUTM2E, SNX24, DRC1, FAHD2B, KCNJ9, GIGYF2, FAM177A1, RPL39, HSFX1, CER1, GCSAML, RPS27L, GPR158, CHST5, CTLA4, FOXR1, ALG10, ZNF483, SLF2, CCL28, RNF185, CELA3A, SPATS2L, IDO2, FAM229A, CILP2, CHORDC1, CCL27, EIF2S3, TMEM236, H2AZ1, HGH1, BICDL1, TAF7L, ELAPOR2, EFNA4, NAT1, POLR3G, PHF13, FAM107A, FAAH, UCP3, MRM2, RAD9B, NCBP2, PGM2, SLC33A1, VWA3A, DEFB104B, MBD5, PRKAB1, ADAM12, PDE6G, GALR3, CCDC47, STX4, TUBA3E, SLC35E2B, TMEM74, SCD, SDCCAG8, ZNF738, IDH3G, GPR55, PYCARD, SULT2B1, RHEB, SLC66A1, CFAP184, RAD21L1, FAM43A, OBP2B, MAPK8IP1, RTKN2, ATF7IP
Column: 12862_2015_426_MOESM1_ESM.xlsx-Table_S1-Table_S1_Classifications_of_evolutionary_processes_retaining_mammalian_duplicate_genes

Genes (364): FITM1, LSM8, IFI44L, FTSJ1, MFN2, BSPH1, FREM3, CXCL9, HPSE, BHLHE41, TXNL4B, PYGO2, GARIN1A, TMEM185B, SPACA5B, RNF113B, OTUD6A, SPATA6L, GJC3, GLT6D1, SLAMF7, ASF1B, HIGD2B, CAND2, NKAPL, ATXN2L, IDH3B, HEBP2, DRC2, AFG2B, PDE6H, SEPHS2, FAM174A, RAD21, PSMA8, CCL27, FAM50B, FAM24A, FAHD2B, GABPB2, SPARCL1, PGM5, KANSL1, FAM227A, NAAA, PROCA1, PPM1K, KMT5C, ZDHHC11B, NCBP2L, GPR108, RHCE, CLEC7A, CELA3B, HUS1B, RUFY4, HSD3B1, CKMT1B, PMEL, EMC9, HSPA12B, QPCTL, ITGB1BP2, FAM178B, ALMS1, DAND5, PAIP2B, COPG1, CDNF, SMIM10, UCP2, POTEB, SFTPA1, COL3A1, MFAP5, PPIE, ENTPD6, DEFB104A, TAF1L, OTUB1, HRC, FCN2, PHKG2, THRSP, FRMD8, SDCBP2, VCF2, UPK1A, PSME1, ZNF672, CDC42SE2, COX4I2, ODAD1, SPATS2, RNF212B, TMEM87B, NAA11, MOSPD3, CDK4, PRKAB2, CLEC2B, BMP8B, GAPDHS, GTF2H2, ADAM8, TRABD2A, GLUD2, RAB3A, ATF7IP2, NAB2, MGAT1, SCGB2A2, TRMT2B, PLPP6, SMARCA4, MVB12A, RTKN, WBP1, GPR35, BOLA2, TMEM14B, PSMB10, NWD1, XIRP1, ENPP5, PKLR, MAGOHB, CLU, GGT5, GATAD2B, CDC42SE1, MBD6, ISOC2, WDR25, CD28, CKAP2L, NKD2, EFNA1, SCLT1, GCSAM, RANBP6, EIF2S3B, OR2C1, LRRC75A, ZNF546, SPNS3, LIN28A, THOP1, MAPK1IP1L, GFOD1, GJA8, FAHD2A, SAMD1, NEMP1, CHST6, DHRS1, FAM229A, FAM89B, FAM177B, SAMD14, ENTPD8, WSCD1, IDI2, LEFTY1, FAM43B, SNX22, H3-4, CALM3, NXT1, ALPK3, RAB11FIP4, NABP2, CIC, DDX60L, ERICH6, SLC22A17, RETNLB, CLPTM1, IFNE, PHF23, CBLL2, MAPK8IP2, DDI1, PACS1, RNF5, SLC33A2, DEFB106A, DDIT4L, RHEBL1, PNPLA3, RPA4, POLR3GL, NEMP2, ZNF669, KCNJ10, FAAH2, NEXMIF, ADCK5, RLN1, NUTM2A, IDO1, NUCB1, AGFG2, PAFAH1B3, HACL2, METRNL, SLC25A35, STRC, TOR1AIP1, MAT2A, SLC3A2, SLC11A2, EIF3C, CLTA, ROM1, FBXO40, POMZP3, RPL10L, PGM2L1, SULT2A1, ADPRH, CAMTA2, SNRPF, WIZ, FOXR2, PYDC1, PSMB9, NYAP1, GTF2IRD2, TXNDC8, RHOXF2B, SHMT2, TMEM74B, CFAP263, EFHD2, FLOT1, RPL22L1, RAD9A, NCKAP5L, ACTR3C, NALF2, OCIAD2, UQCRC2, FAM209B, GRIPAP1, CIBAR2, PDE4DIP, TNFRSF25, RNF24, NAT2, QTRT1, ORM2, FAM229B, TECR, RPL39L, TRAPPC6A, SLC2A14, CAB39, FAM107B, CACNG6, CD164L2, PIP4P1, BIRC3, PABIR2, B9D2, RING1, CCL28, ELAPOR1, SYCE1, ZCWPW1, GALR2, TEX13B, APH1B, RSPH6A, COX6B2, C6orf52, CIAO2A, RPS27, CATSPERD, HMGA1, GIGYF1, TSPO2, LYPD5, ERFE, CNPY4, PLPP4, HOXC5, IRS2, FRAT1, TUBA3D, TREML4, AADACL2, H2AZ2, AIF1, S100A14, PTOV1, USHBP1, STX1B, CILP, CALML5, ASB8, POLR2J2, WBP2NL, DUSP11, ANKRD36, MICA, CD3D, PDYN, GMFG, ZNF726, SCGB3A1, FAM90A26, STX10, UNKL, SCN1B, CHCHD6, CDK5RAP1, AGR2, BCAP31, RNF175, HMOX2, PRXL2B, NMUR1, ANKRD65, UBXN1, PRRT4, RFPL2, DHRS4L2, LARP7, PDP2, ATXN3L, KBTBD6, OR52I1, VWA3B, TAF7, LCN1, PRR14, NUTM2B, EIF1AY, ALG10B, UBL4B, DEDD2, LGALS1, RBM41, ACCSL, OLIG1, CHMP2A, TSPAN31, SAC3D1, ACTL8, PHYHIP, MYH6, DDAH2, PRPF19, SCD5, STAMBP, ZFP37, CXCL10, COX7B2, CDC37, TTC21A, BICDL2, SHISAL2A, CDK2AP2
Column: 12862_2015_426_MOESM1_ESM.xlsx-Table_S1-Unnamed_1

Paper: PMC4502564
